Paper: PMC4043375
Gene lists read by software from the paper's tables and supplementary files (Rummagene). Names were converted to human gene symbols, whatever the organism studied; row order is not kept.

Column: v1.xml-Table_2-Gene_Name
Genes (5): DIPK2A, MSRB2, NMD3, RACGAP1, SRA1
